Paper: PMC7654213
Source: Rummagene, which extracts columns of genes from supplementary tables. Genes are given as human symbols even where the study used another organism, and not in the table's order.

Column: 8899924.f1.docx-0-Genes
Caption: Supplementary Table 1: siRNA sequences used in the experiments  Click here for additional data file
Genes (6): ADAM10 ADAM15 ADAM17 ADAM9 CD82 GAPDH
